Paper: PMC5389940
Source: Rummagene, which extracts columns of genes from supplementary tables. Genes are given as human symbols even where the study used another organism, and not in the table's order.

Column: v1.xml-Table_3-Gene_Symbol
Genes (13): BBC3, BCL2, CDKN2A, MIPEP, SFN, SLC25A23, SLC25A30, SLC25A31, SOD2, TIMM8B, TP53, UCP1, UCP2
